Gene lists read by software from the paper's tables and supplementary files (Rummagene). Names were converted to human gene symbols, whatever the organism studied; row order is not kept.

Genes (1231): PSD3 DSC2 IDH1 FTO UBE2F SNX2 MAN1A2 WNT7B LNPK LARGE1 MFSD11 RORA CYB5B STC1 XPR1 HOXB8 FAM43A SCAMP1 ZBTB41 MIER2 GOLGA1 CHRM3 MAT2A IER2 ARID4A NLGN1 BCLAF1 ATG5 DCX OCLN FGD6 PPFIA2 GID4 RFX6 KSR1 FAM110B KIF21B QTMAN SLC6A15 UBE2QL1 MTDH EYA2 JDP2 DRAXIN ENOX2 PCDH19 GRHL2 NRG3 RPRD2 LHX1 ARL6IP5 NUFIP2 MYO9B PALM2AKAP2 RGL1 FMC1-LUC7L2 SOS1 DIP2B DLGAP4 ATP6V0A1 MYO5A KCTD16 FOXD1 RNMT CANT1 GPR161 RBM15B FRK NHS MNT UBE2V2 PHIP TADA2B RAP2C METTL1 PPARGC1A PRLR NSG1 FRS2 RIMKLB SGK3 ATP2B2 SEC62 HCN1 PELI2 ZNF608 FAM131B PCGF3 TMEM106B C9orf72 NF1 CNTN2 CACHD1 IP6K3 LRP6 DRP2 USP15 BNC1 UBE2G1 TSPYL4 CRKL AFAP1L2 AGO2 USP14 JADE3 FAP UBAC1 BCL2 ABCD2 SLC22A23 FBXL17 TENT5C NRG2 STAG2 SNX30 CTTNBP2NL LIMCH1 CCNT2 TBL1XR1 TMCC1 RTN4R ZNRF1 CBX8 FOSL2 FAM199X YY1 HYCC2 SPEN TRIP12 VCAN RASAL2 ZFYVE26 CAMKK2 RALGPS1 FBXO42 SEC61A2 PLXNA2 CBX2 VCF1 AKIRIN1 KLF11 GPT2 HNRNPUL2 SATB2 NHLH2 SLC38A7 FKBP14 SHOC2 MAP3K12 SEL1L3 TMEFF1 CELF2 SPHKAP COG5 SCN2A RPS6KA2 WIPF1 RASD1 AP5M1 G6PC3 WASHC4 SIM1 ZBTB44 CHST2 TAOK1 GATA6 BNC2 HOXD11 SLC30A4 SON EFR3A TDG POLR3G KPNA3 TMEM121B SCN8A RAPH1 PPP2R1B ENAH ATP2A2 COTL1 OSTM1 WIPF3 RANBP10 SETD9 ADRB1 CHD1 MSI2 FGF20 TULP4 SRGAP3 WWP1 BRD1 YOD1 ITGA9 SOCS1 NAV3 SLC35F4 XKR4 BRWD1 OSBPL8 CUL9 ITGB3 CRACDL FAM216A KLF8 ZFAND5 URM1 TMEM181 NDEL1 GMEB2 DTNA GJA1 CCDC6 BCOR KCTD20 THAP12 HYCC1 PI4K2B STYX RASA2 FAM124A SKIL ABAT BMP7 KCTD8 DLGAP1 ELL2 IRS2 FAM13A WDR70 TSPAN2 RNF220 UBE2R2 HECW1 CHST12 SGCB RAPGEF2 CPEB2 KLF13 SLC6A9 SPTSSB TNRC6C CCZ1B PRDM5 POLE3 CHD9 GFPT2 ABCA3 CHD5 PRDM1 RAP1B ATXN1 IGSF3 TTBK1 OTUD4 ATP8B1 PAX9 ELOVL5 SETD7 ASXL3 FZD3 PLCG1 GPR63 SCN1A INO80D SIX1 PIP4K2A ITGA6 DPY19L1 STOX2 RUNX1 COPS7B RNF157 HEPHL1 CACNA1C FAM91A1 DDX46 MFAP3L CILK1 LOX DMD MAFG PLPP6 PABPC1L2B FYN FLVCR1 EPN2 SSBP2 ZBTB7A LMLN JPH4 B3GNT5 CDYL2 SORCS3 CDK12 STX7 OMG KLF14 ERG LIN28B E2F7 SBF1 CHFR MARCHF3 RAB15 ADRA1D AMOTL2 PGM1 LONRF1 SUSD6 TMEM170B RAB10 HCFC2 DENND5B RBM12 STK39 ABI2 PRRX1 PPP1R9A MARCHF4 CHIC1 CEP170 SPATS2L KATNBL1 YPEL5 SNX6 SSBP3 TPM4 ADRA2A RARG SCYL3 TIA1 CEP170B RAB32 CTDSPL2 MYBL2 NAA25 BBX GIGYF2 PRCD ACTN1 CELSR3 ZBED4 CMPK2 FECH KLHL20 SPTLC2 ZNF148 TENT2 PUM2 SPAST MBOAT1 TENT4B RARB PDGFRB USP45 SEPTIN7 LSM14B PHLDB2 SLC35F3 ADAM12 GLI2 FUT4 ZCCHC14 SCAF4 ANKRD52 SLC35C1 SNX16 CELF1 FA2H EAF1 YWHAG AHNAK TOR1B SMIM14 CCDC178 ZFP36L2 LMBR1L FST NEDD4L EVX2 VAT1L PDCD10 CLCF1 MCTS1 TEX2 CEP85L SEMA6B FBXL20 PIP4K2B GRIA2 PEX5L WASL CHKA TNIP1 ATP8B2 NFIA USP47 GLDC KLF10 PSMD7 AP3S1 SEC24A GPD1L MICAL1 ONECUT2 PGGT1B LPAR3 CSNK2A1 CPEB3 BIRC6 SETD3 SIRT1 NUDT5 PHTF2 SRSF10 NIBAN1 GADD45GIP1 TRPS1 PNPLA2 SLC38A2 CCNE2 BNIP3L SLC9A8 PPP6C ITGA8 TRPM7 ATAD2B SLC16A14 SH3RF1 CADM2 TCF21 TRIO CARF GAREM1 SIX4 VSTM4 GPER1 GRIN2A CDC37L1 RAB38 NEFM NKX2-2 AVL9 GJC2 ZBTB10 GNA13 DDX19B SOCS3 RFX2 CELF3 ADAMTS9 LCOR STX3 TRIM23 EDNRA BRD10 B4GALT6 KIAA0408 PLS1 ARID3A NALF1 VPS33A KCTD7 SPCS3 RASGEF1A PRUNE2 SLC5A3 RAI14 UBN2 ACAP2 DCUN1D3 MFSD6 RFFL ELL PICALM KCTD3 NOTCH1 NR3C2 PDE4D KMT2C GNAQ PCDH10 COL9A3 CACNA1D UBE2O FBXO28 NEUROD6 GALNT3 SLC38A1 BECN1 CYB561 THBS2 UBE3C SLC7A10 CEACAM1 TSC22D2 ABCB7 ZFHX3 SIK3 NID1 KDM3A TTPA BRWD3 DORIP1 ZMYND8 ZNF711 CDH20 CYRIA CADM1 IFFO2 CCDC117 NTNG1 MKRN3 PDE7A SMAD1 RGS17 ATP6V1C1 NSD1 EXTL2 ZNF644 ARID5B CAMK2N1 GALNT7 NKAIN2 QKI STK35 MOV10 PPID GPCPD1 SEC23IP PSEN2 LPP PHF13 PNN SLC41A2 SLC29A3 PITX1 DAB1 LRMDA TFDP1 DESI2 ELMO1 PPP3CB ANO4 NAP1L5 LRRC8D SMAP1 NT5E YWHAZ ADAM11 ANKRD17 SEC22A MAGI3 DPYSL2 PXN PLEKHO2 ARID1A HSPA5 BLTP3A IFNAR2 HTRA3 ZNF521 SLC4A7 PPARGC1B FYTTD1 SMARCD2 YPEL2 AMOT CAMK2N2 P4HA2 YAF2 MECP2 ADARB2 USP49 MAGI2 MMD HOXB3 LONRF3 AMER1 EPB41 KLF9 ESRRG TNFRSF8 MATR3 RFX3 FKBP3 HDAC5 CD226 RAB27B SOBP NEURL1B AZIN1 REV3L HIPK1 B3GALT6 LRCH2 IL1A RASSF8 MEX3B SGMS2 FZD2 GPR26 CLOCK SETD1B ADAM10 ACSBG1 EVI5 TIMM22 PARP8 REV1 HLX SCN3A ADGRA3 SNX29 BCL2L11 EED CRY2 GRB10 PELI1 MAML1 LHX8 IER5 DIO2 INHBA DOCK7 BAZ2B KCNA4 EBF2 TBC1D15 GRHL1 PAPOLB FAM53B AP4E1 TASP1 ZNF507 GCLC PABPC1L2A TIMP2 TBPL1 FNDC3A NFIB RBFOX1 PFN2 TNIK PTP4A1 RIMS1 PDSS1 KPNA6 SNAI1 DIP2C ELAVL2 EPC2 KCNJ6 ZBTB39 GTF2H1 MIER3 MDM4 UBE2J1 ZBTB18 TCF7 RUNX2 MAP3K5 MMP16 SYPL1 WDR82 CCNF PTPN4 GPR157 CAPZA1 ERLIN1 PIGA KLHL24 GRM5 GABRB1 DAGLA KIF3A PHETA1 EPC1 CRACD TNRC6A SATB1 HLF TRAF3 TRIM36 GRAMD2A IGF1R FBXO45 SOX4 ZNF746 TTLL7 R3HDM1 BTBD10 RNF44 SACK1F CLDN19 RAB4B LRRC17 DDAH1 NHSL3 SH3PXD2A TRIM33 TACC1 KCNJ12 NADK ATOSA ATF1 ATP6V0D1 MFHAS1 ABL1 ME1 GDA MAST3 USP2 RHEBL1 EPHB2 UBE2I CBX7 TSPAN33 DRD1 HOXB4 TIMP3 SAMD8 NAALADL2 FOXA1 JAG2 MAP4K4 COL13A1 GNPDA1 ELAVL4 VIM NRBP1 NRBF2 FRZB KIF1C CCDC120 FOXP4 PPP3R1 PPP3CA SSX2IP ABL2 KCNN3 RANBP9 AP3M1 USP37 NR5A2 NR3C1 SEC23A MAP3K2 DGKQ NFATC3 LGI1 DSTYK REEP3 USP48 TRPM3 PPP1R12A ZSWIM6 ARMH3 CALB2 TMEM121 MBNL2 VAV3 AFF3 TBC1D10B IPMK SEMA3A USP24 NOVA1 DLL4 SOX9 PSMD9 MAP3K1 TMED2 CCNJL ZDHHC17 GCNT2 DNAJC13 AMOTL1 HDIP1 GIGYF1 NSUN3 BDP1 RAB11A FIGN EPG5 AGO1 ATP8A2 GAN PTGFRN CCDC43 AGO3 CCN4 MED12L SOX12 GALNT2 TRAPPC14 IDE SEPTIN3 PANX1 IGF2R ZFP36L1 SP4 SEC14L2 PDSS2 NCAM1 GNAO1 PKNOX2 NRP1 ASCC3 MICOS10 STIM2 ZDHHC20 ST8SIA4 MARCKS XPO1 RHOB SNX18 GXYLT1 TNPO1 KRAS SLC12A6 ZNF275 NRK HOXA9 SOCS6 EEA1 GNAI2 BEND3 PRRT2 KMT2D FRMD6 ELFN2 JUNB DEXI CHST1 CARS1 KIAA1549 VAPA GZF1 SUPT3H CCDC97 CAMK2D GLCCI1 CHMP2B DCUN1D2 EIF5A2 GLUD1 TENT5A LPGAT1 PTPN13 ABI3BP DENND2C GARRE1 SBK1 B4GALT5 ITPK1 FAM13C CCDC71L ARHGEF6 MAPKBP1 BCL9 N4BP2 DENND11 RASA1 VPS53 CBFB CSNK1A1 WDR44 CDH13 INSIG2 CAPN5 ALPK3 FUBP1 STRIP1 EDC3 MSANTD3-TMEFF1 YBX1 MARK3 ARL10 RWDD4 SH3BGRL SLC71A1 ZDHHC21 KIF16B KDSR MBTPS2 DOC2A ADGRL3 PIEZO2 RABGAP1L LYSMD3 PCDH17 SALL4 DDIT4 ANKRA2 NAV1 ARFGEF3 HERC2 PLCXD3 CPEB4 NUS1 STK10 HDAC9 CNTN4 CECR2 ARF4 IRS1 SNX33 GALNT1 TRIM9 SETD5 ATP2B1 RCOR1 MSANTD4 BEND4 FAM217B BACH1 ZNF704 POLR3E ARK2C NR6A1 CA10 CALU ACTR1A RLIM GLCE CBLB JOSD1 PTBP3 SEMA6D KCNJ3 EDEM3 AIDA ARID4B CNOT6 KCTD5 RPA1 RASGEF1B CSNK1G1 LCLAT1 ACTC1 NR4A2 TUBGCP3 NR2F2 BAHD1 EFNA3 CUL2 FNDC3B HIC2 CCPG1 PLPPR4 MAB21L1 PIGV RAB22A VKORC1L1 PER2 HSPA2 INPP4A ADO ADAM9 PEAK1 CNKSR2 E2F3 RAD23B UBN1 LIN28A ATL2 SRSF7 WDFY3 SIAH2 PRICKLE1 RASL12 ARIH1 PGCKA1 FAF2 GATM TMEM245 PLEKHA6 ARL6IP6 PPP1R14C ADAM19 KLHL28 PSME3 EPB41L3 RNF213 PPTC7 CHL1 CFL2 RRAD ELMOD2 AP2A1 PHF6 PACRGL ZCCHC2 TENM1 CHD7 BDNF BSN RUBCNL POC1B HOXA11 MARCHF6 NAGPA YTHDF3 NACC2 MACROH2A1 PGP MAP3K21 TTC39A PBRM1 P4HA1 NUP43 KMT2A MEF2D COL25A1 VAT1 RNF122 B3GAT1 SENP5 FOXO3 TLCD4 POU3F2 OVOL2 SLC6A6 LAYN MBD6 FRMPD4 DAG1 GSKIP BEAN1 FUBP3 DLG5 ADAMTS3 PHACTR2 BCL6 NIPAL1 ROCK2 DACT1 GOT2 RFX7 CPSF6 GABRA5 SEPTIN8 SIDT2 RAB8A NEDD4 MTCL3 BZW1 PLAGL2 RNF169 EBF3 AQR MARCHF8 SLC7A6 SEC22C ERC2 GOLGA4 LUC7L2 SLC35F1 GRM3 PDP2 FXR1 AFF4 C3orf18 SNX27 NECAP1 TMEM87A COQ3 SLC36A1 BTBD7 HOXA1 SURF4 IRF2BP2 MTTP UNC5C TBC1D2B DCP2 IRF4 PLXNC1 CMTM4 EVA1C NREP KREMEN1 KIF3C NCS1 CTH RNF24 UNC5D KHNYN ZFC3H1 GMEB1 IKZF2 DGKH YTHDC1 LATS2 CELF4 ELAVL3 ZNF652 DHX40 PPP1R18 MTA1 PCGF5 POU4F2 NRXN3 GDNF TMEM135 MIMS2 ZIC2 EVI5L WBP1L MTHFD1L FYCO1 FOXB1 NOL4L LRRC40 PAX3 FOXN2 TNRC6B ARL15 TMOD2 NRIP1 CALCR ADRA2B CYP24A1 JARID2 FRMD4A MBNL3 LARP1 PROM1 CEP41 EML4 FHIP2A PCDH20 SYNGR3 LYST BCL11B CPNE8 SLC5A11 ZBTB34 UBE2D2 CNGB3 CSGALNACT1 NFAT5 PIK3R2 ESPN PLEKHM3 SH2B3 VOPP1 MCF2L LRFN2 UNKL FBXO34 SKP2 IRX4 EDNRB PAWR SDK2 GAS7 DOLPP1 NEUROD1 NEGR1 GUF1 DGKZ PLXNA1 STAC UGT8 WDR7 CAPN7 HELZ ITSN1 SNX10 FOXG1 PCNX2 USP44 MAN1B1 ADAM22 ASB4 ACVR1 MLXIP CCNK SAMD4A SFMBT1 DLK1 MEIS2 PITPNM2 HOXA2 ARHGEF3 KXD1 PHKA2 NUAK1 PIK3CD FNIP2 RCC2 MID2 APBA1 RIMBP2 LIFR STXBP5 DCBLD1 TNXB PROSER1 MAPK8 JAKMIP2 MICU3 TLL2 C8orf44-SGK3 ADGRA2 MOSMO PON2 LHX9 ROR1 CAND1 TWF1 DNMT3A PITPNM3 SLC35D3 CEP350 RAPGEF4 LIN7C TAB3 CLEC14A TENM3 STX2 ORC2 ESCO1 SAMTOR NCALD EML1 VIP
Column: 12967_2025_6438_MOESM3_ESM.xlsx-TargetScan7-Predicted_target_genes_of_miR-30b-5p_by_TargetScanHuman_database

Paper: PMC11987260
